Paper: PMC6688539
Gene lists read by software from the paper's tables and supplementary files (Rummagene). Names were converted to human gene symbols, whatever the organism studied; row order is not kept.

Column: Table_3.DOCX-0-Gene
Caption: the classification shown in Figure 2 and they were categorized as being strongly deleterious (**Supplementary Table 3**)  Click here for additional data file
Genes (27): APC, ATM, BLM, BRCA2, BRIP1, CDH1, CEP57, DICER1, ERCC2, FANCC, FANCD2, FANCE, FANCM, FLCN, GPC3, MET, MLH1, MSH2, NSD1, PALB2, PMS1, RB1, RET, TSC1, TSC2, WRN, XPC

Column: Table_2.DOCX-0-Gene
Caption: potentially deleterious according to at least one in silico prediction tool (PolyPhen-2 and SIFT) (**Supplementary Table 2**)  Click here for additional data file
Genes (46): AIP, APC, ATM, BLM, BMPR1A, BRCA1, BRCA2, BRIP1, CDH1, CEP57, CHEK2, CYLD, DICER1, EPCAM, ERCC2, ERCC4, FANCA, FANCC, FANCD2, FANCI, FANCL, FANCM, FLCN, GPC3, KIT, MET, MLH1, MSH2, MSH6, NBN, NF2, NSD1, PALB2, PMS1, PMS2, PRF1, PRKAR1A, PTCH1, RB1, RET, SLX4, TSC1, TSC2, VHL, WRN, XPC

Column: Table_4.DOCX-0-Gene
Caption: = 19, PMTs (n = 10), and SCs (n = 98) are represented in **Supplementary Tables 4**  Click here for additional data file
Genes (21): APC, ATM, BRCA1, BRCA2, ERCC2, FANCA, FANCC, FANCD2, FANCI, FANCM, KIT, MET, MLH1, MSH2, NBN, NSD1, PMS1, SLX4, TSC1, TSC2, WRN

Column: fonc-09-00673.nxml--Gene
Caption: MSH6, MUTYH, BLM, NBN, ATM, BMPR1A, CHEK2, AIP, and DICER1 genes. As shown in **Table 3**  Pathogenic and likely pathogenic variants identified by TruSight cancer sequencing panel in 20 patients with early-onset CRCAPCFANCIBRCA1MLH1BMPR1ACHEK2BLMBRCA2MSH6NBNATM, C11ORF65MUTYHAIPDICER1
Genes (13): AIP, APC, BLM, BMPR1A, BRCA1, BRCA2, CHEK2, DICER1, FANCI, MLH1, MSH6, MUTYH, NBN

Column: Table_1.docx-0-Genes
Caption: a role in cancer pre-disposition. Bioinformatics analysis of NGS data has revealed 11,152 variants (**Supplementary Table 1**)  Click here for additional data file
Genes (84): AIP, ALK, APC, ATM, BAP1, BLM, BMPR1A, BRCA1, BRCA2, BRIP1, CDH1, CDKN1C, CDKN2A, CEBPA, CEP57, CHEK2, CYLD, DDB2, DICER1, DIS3L2, EGFR, EPCAM, ERCC2, ERCC3, ERCC4, EXT1, EXT2, EZH2, FANCA, FANCB, FANCC, FANCD2, FANCE, FANCF, FANCG, FANCI, FANCL, FANCM, FH, FLCN, GATA2, GPC3, HNF1A, HRAS, KIT, MEN1, MET, MLH1, MSH2, MSH6, MUTYH, NBN, NF1, NF2, NSD1, PALB2, PHOX2B, PMS1, PMS2, PRF1, PRKAR1A, PTCH1, PTEN, RAD51C, RAD51D, RB1, RECQL4, RET, RHBDF2, RUNX1, SBDS, SDHB, SLX4, SMARCB1, STK11, SUFU, TMEM127, TP53, TSC1, TSC2, VHL, WRN, WT1, XPC

Column: Table_6.DOCX-0-Gene
Caption: with sporadic cases (SC) of the disease had the average age 38.9 ± 9.1, 44.**6**  Click here for additional data file
Genes (38): AIP, APC, ATM, BLM, BMPR1A, BRCA1, BRCA2, BRIP1, CDH1, DICER1, EPCAM, ERCC4, FANCA, FANCC, FANCD2, FANCI, FANCL, FANCM, MET, MLH1, MSH2, MSH6, MUTYH, NBN, NF2, NSD1, PALB2, PMS1, PMS2, PRF1, PRKAR1A, PTCH1, RB1, RET, TSC1, VHL, WRN, XPC

Column: Table_5.DOCX-0-Gene
Caption: Click here for additional data file
Genes (13): APC, BMPR1A, BRCA1, BRCA2, CEP57, CHEK2, CYLD, FANCA, FANCC, FANCI, FANCM, FLCN, MLH1
